Paper: PMC11338847
Gene lists read by software from the paper's tables and supplementary files (Rummagene). Names were converted to human gene symbols, whatever the organism studied; row order is not kept.

Column: fgene-15-1431684.nxml-TABLE_2-Target
Genes (6): APOM CCNA2 CCR1 CYP21A2 NCSTN PKD2L1

Column: Table1.XLSX-S3-Unnamed_1
Genes (1257): AAK1 ABAT ABCA1 ABCB1 ABCC1 ABCC8 ABCC9 ABHD12 ABHD16A ABHD6 ABL1 ABL2 ACE ACE2 ACHE ACVR1 ACVR2B ACVRL1 ADA ADAM17 ADH1A ADH1B ADH1C ADH4 ADH5 ADH6 ADH7 ADORA1 ADORA2A ADORA2B ADORA3 ADRA1A ADRA1B ADRA1D ADRA2A ADRA2B ADRA2C ADRB1 ADRB2 ADRB3 ADRM1 AFP AGTR1 AGTR2 AKR1B1 AKR1B10 AKR1C1 AKR1C3 AKT1 AKT2 AKT3 ALDH1A1 ALDH2 ALDH5A1 ALK ALOX12 ALOX15 ALOX5 ALOX5AP AMY2A ANGPT1 ANGPT2 ANGPTL3 ANO1 AOC1 AOC3 AOX1 APH1A APH1B APOB APP AR ARAF ATIC ATP1A1 ATP1A2 ATP1A3 ATP1A4 ATP1B1 ATP1B2 ATP1B3 ATP4A ATP4B ATR AURKA AURKB AURKC AVPR1A AVPR1B AVPR2 AXL BACE1 BCHE BCL2 BCL2A1 BCL2L1 BCL2L10 BCL2L2 BCL2L2-PABPN1 BCR BDKRB1 BDKRB2 BHMT BHMT2 BIRC2 BIRC3 BLK BLM BMP10 BMP2K BMPR1B BMPR2 BMX BRAF BRD2 BRD3 BRD4 BRDT BSG BTK C5 C5AR1 CA1 CA11 CA12 CA13 CA14 CA2 CA3 CA4 CA5A CA5B CA6 CA7 CA9 CACNA1A CACNA1B CACNA1C CACNA1D CACNA1F CACNA1G CACNA1H CACNA1I CACNA1S CACNA2D1 CACNA2D2 CALCA CALCB CALCR CALCRL CALM1 CAMK1D CAMK2A CAMK2D CAMK2G CAMKK2 CASP1 CASP8 CASP9 CASR CBR1 CCDC6 CCKAR CCKBR CCL11 CCL2 CCN2 CCND1 CCND2 CCND3 CCNE1 CCNT1 CCR1 CCR2 CCR4 CCR5 CCR9 CD14 CD19 CD2 CD200 CD22 CD248 CD27 CD274 CD276 CD28 CD33 CD37 CD38 CD3D CD3E CD3G CD4 CD40 CD40LG CD44 CD5 CD52 CD6 CD70 CD74 CD79B CD80 CD86 CDC7 CDH3 CDK1 CDK16 CDK17 CDK2 CDK4 CDK5 CDK6 CDK7 CDK8 CDK9 CEACAM5 CELA1 CETP CFD CFTR CHEK1 CHEK2 CHKA CHRM1 CHRM2 CHRM3 CHRM4 CHRM5 CHRNA1 CHRNA10 CHRNA2 CHRNA3 CHRNA4 CHRNA5 CHRNA6 CHRNA7 CHRNA9 CHRNB1 CHRNB2 CHRNB3 CHRNB4 CHRND CHRNE CHRNG CISD1 CLCN2 CLDN18 CLEC4C CLK1 CLK2 CLK4 CMA1 CNR1 CNR2 COL4A4 COMT CPS1 CPT1B CPT2 CR1 CRBN CRHR1 CRIPTO CSF1 CSF1R CSF2 CSF2RA CSF2RB CSF3R CSK CSNK1A1 CSNK1D CSNK1E CSNK2A1 CTLA4 CTSK CTSV CUL4A CXCL10 CXCL8 CXCR1 CXCR2 CXCR4 CYP11A1 CYP11B1 CYP11B2 CYP17A1 CYP19A1 CYP1A1 CYP1A2 CYP21A2 CYP24A1 CYP26A1 CYP2A13 CYP2A6 CYP2C19 CYP2C9 CYP2D6 CYP2J2 CYP3A4 CYP3A43 CYP3A5 CYP3A7 CYP51A1 CYSLTR1 CYSLTR2 DAGLA DAGLB DAPK1 DAPK2 DAPK3 DCLK1 DCLK3 DDB1 DDC DDR1 DDR2 DGAT1 DHCR24 DHCR7 DHFR DHODH DIO1 DKK1 DLK1 DLL4 DMD DMPK DNMT1 DNMT3A DPEP1 DPP4 DPP9 DPYD DRD1 DRD2 DRD3 DRD4 DRD5 DYRK1A DYRK1B EBP EBPL EDNRA EDNRB EEF2 EGFL7 EGFR EGLN1 EGLN2 EGLN3 EIF2AK4 EIF4E ELN EML4 ENG EPAS1 EPCAM EPHA1 EPHA2 EPHA3 EPHA4 EPHA5 EPHA6 EPHA8 EPHB1 EPHB2 EPHB3 EPHB4 EPHB6 EPHX2 EPOR ERBB2 ERBB3 ERBB4 ESR1 ESR2 ESRRA ESRRB ESRRG F10 F12 F2 F2R F8 F9 FAAH FAP FCER2 FCGR1A FCGR3A FDFT1 FDPS FER FES FFAR1 FGB FGF1 FGF2 FGF23 FGFR1 FGFR2 FGFR3 FGFR4 FGR FKBP1A FKBP1B FKBP4 FKBP5 FLT1 FLT3 FLT4 FN1 FNTA FNTB FOLH1 FOLR1 FOLR2 FRK FSHR FXYD2 FYN FZD1 FZD2 FZD5 FZD7 FZD8 GAA GABBR1 GABBR2 GABRA1 GABRA2 GABRA3 GABRA4 GABRA5 GABRA6 GABRB1 GABRB2 GABRB3 GABRD GABRE GABRG1 GABRG2 GABRG3 GABRP GABRQ GABRR1 GAK GART GBA1 GC GCGR GDF2 GFER GFRA1 GGCX GHR GHRHR GHSR GLA GLP1R GLP2R GLRA1 GLUL GMNN GNRHR GPA33 GPBAR1 GPD2 GPER1 GPNMB GPR17 GPR35 GPR39 GRIA1 GRIA2 GRIA3 GRIA4 GRIK1 GRIK2 GRIK3 GRIK4 GRIK5 GRIN1 GRIN2A GRIN2B GRIN2C GRIN2D GRIN3A GRIN3B GRK1 GRK4 GRK7 GRM2 GRM3 GRM5 GSK3A GSK3B GSR GSTP1 GUCY1A1 GUCY1A2 GUCY1B1 GUCY2C H1-0 HAMP HBA1 HBA2 HBB HBEGF HCAR2 HCK HCN4 HCRTR1 HCRTR2 HDAC1 HDAC10 HDAC11 HDAC2 HDAC3 HDAC4 HDAC5 HDAC6 HDAC7 HDAC8 HDAC9 HGF HIF1A HIPK1 HIPK2 HIPK3 HIPK4 HLA-DRB1 HMGB1 HMGCR HNF4A HPD HPSE HRH1 HRH2 HRH3 HRH4 HSD11B1 HSD11B2 HSD17B1 HSD17B10 HSD3B2 HSP90AA1 HSP90AB1 HSPA8 HTR1A HTR1B HTR1D HTR1F HTR2A HTR2B HTR2C HTR3A HTR3B HTR3C HTR3D HTR3E HTR4 HTR5A HTR6 HTR7 HTT IARS1 ICAM1 ICAM3 ICOS ICOSLG IDH1 IDH2 IDO1 IFNA1 IFNAR1 IFNAR2 IFNG IFNGR1 IFNGR2 IFNLR1 IGF1 IGF1R IGF2 IKBKB IKBKE IKZF1 IKZF3 IL10 IL10RB IL11RA IL12B IL13 IL13RA1 IL13RA2 IL15 IL17A IL17RA IL18 IL1A IL1B IL1R1 IL20 IL22 IL23A IL2RA IL2RB IL3RA IL4 IL4R IL5 IL5RA IL6 IL6R IL6ST IL9 IMPA1 IMPDH1 IMPDH2 INHBA INSR INSRR IRAK1 IRAK3 IRAK4 ITGA2 ITGA2B ITGA4 ITGA5 ITGAL ITGAM ITGAV ITGB1 ITGB2 ITGB3 ITGB5 ITGB6 ITGB7 ITK JAK1 JAK2 JAK3 KCNH2 KCNJ11 KCNJ2 KCNJ8 KCNK10 KCNK18 KCNK2 KCNK3 KCNK9 KCNMA1 KCNN4 KCNQ1 KCNQ2 KCNQ3 KCNQ4 KCNQ5 KDR KEAP1 KIF11 KIF5B KIR2DL1 KIR2DL2 KIR2DL3 KIT KLK3 KLKB1 KMT2A L3MBTL1 LCK LEPR LHCGR LIMK2 LINGO1 LIPF LMNA LOXL2 LOXL3 LOXL4 LRRK2 LTA LTA4H LTB LTB4R LTBR LTK LY96 LYN MADCAM1 MAG MALT1 MAOA MAOB MAP2K1 MAP2K2 MAP2K5 MAP3K1 MAP3K10 MAP3K11 MAP3K12 MAP3K13 MAP3K19 MAP3K2 MAP3K20 MAP3K3 MAP3K4 MAP3K5 MAP3K7 MAP3K9 MAP4K1 MAP4K2 MAP4K3 MAP4K4 MAP4K5 MAPK1 MAPK10 MAPK11 MAPK12 MAPK13 MAPK14 MAPK15 MAPK3 MAPK8 MAPK9 MAPKAPK2 MAPKAPK5 MAPT MARK2 MARK3 MAS1 MC1R MC2R MC3R MC4R MC5R MCAM MCL1 MDM2 MELK MERTK MET MFGE8 MGAM MGAM2 MINK1 MLNR MME MMP1 MMP12 MMP13 MMP2 MMP3 MMP7 MMP8 MMP9 MPL MPO MS4A1 MSLN MST1R MSTN MTNR1A MTNR1B MTOR MTTP MUC1 MUC16 MUC5AC MYH6 MYH7 MYH7B MYL2 MYL3 MYL4 MYL7 MYLK MYLK2 MYLK3 MYLK4 MYT1 NAE1 NAMPT NCAM1 NCOA4 NCOR1 NCOR2 NCSTN NECTIN4 NFE2L2 NFKB1 NFKB2 NGF NISCH NOD2 NOTCH1 NOTCH2 NOTCH3 NPC1 NPC1L1 NPM1 NPR1 NPSR1 NPY4R NPY5R NQO1 NQO2 NR1H2 NR1H3 NR1H4 NR1I2 NR1I3 NR3C1 NR3C2 NR4A2 NRP1 NTRK1 NTRK2 NTRK3 NTSR1 NUAK1 NUAK2 ODC1 OPRD1 OPRK1 OPRL1 OPRM1 OXTR P2RX3 P2RX7 P2RY12 P2RY2 P4HTM PAH PAK2 PAK3 PAK4 PARP1 PARP12 PARP2 PARP3 PCSK9 PDCD1 PDCD1LG2 PDCD4 PDE10A PDE11A PDE3A PDE3B PDE4A PDE4B PDE4C PDE4D PDE5A PDE6A PDE6B PDE6C PDE6D PDE6G PDE6H PDE7A PDE7B PDE8A PDE8B PDGFB PDGFRA PDGFRB PDK1 PDK2 PDK3 PDK4 PDPK1 PGF PGR PHKG1 PHKG2 PIK3CA PIK3CB PIK3CD PIK3CG PIK3R1 PIK3R2 PIK3R3 PIK3R5 PIM1 PIM2 PIM3 PIP4K2B PIP5K1A PKM PKMYT1 PKN1 PKN2 PLA2G10 PLA2G2A PLA2G5 PLA2G7 PLAT PLG PLK1 PLK4 PMEL PMP22 PNLIP PNP PPARA PPARD PPARG PPAT PPIA PPIB PPID PPP3CA PRCP PRKAA1 PRKAA2 PRKACA PRKACB PRKACG PRKCA PRKCB PRKCD PRKCE PRKCG PRKCH PRKCI PRKCQ PRKCZ PRKD1 PRKD3 PRKDC PRKG1 PRKG2 PRP4K PRPF4 PSCA PSEN1 PSEN2 PSENEN PSMA1 PSMA2 PSMA3 PSMA4 PSMA5 PSMA6 PSMA7 PSMA8 PSMB1 PSMB10 PSMB11 PSMB2 PSMB3 PSMB4 PSMB5 PSMB6 PSMB7 PSMB8 PSMB9 PSMC1 PSMC2 PSMC3 PSMC4 PSMC5 PSMC6 PSMD1 PSMD11 PSMD12 PSMD13 PSMD14 PSMD2 PSMD3 PSMD4 PSMD6 PSMD7 PSMD8 PTAFR PTGDR PTGDR2 PTGDS PTGER1 PTGER2 PTGER3 PTGER4 PTGFR PTGIR PTGS1 PTGS2 PTH1R PTHLH PTK2 PTK2B PTK6 PTPRC RAB9A RAF1 RAMP1 RARA RARB RARG RBX1 RCOR3 RECQL RELA REN RET RHD RIOK1 RIOK2 RIOK3 RIPK2 ROCK1 ROCK2 RORB RORC ROS1 RPE65 RPS6KA1 RPS6KA2 RPS6KA3 RPS6KA4 RPS6KA5 RPS6KB1 RPS6KB2 RRM1 RRM2 RRM2B RTN4 RXFP1 RXFP2 RXRA RXRB RXRG RYR1 RYR3 S1PR1 S1PR2 S1PR3 S1PR4 S1PR5 SCN10A SCN11A SCN1A SCN2A SCN3A SCN4A SCN5A SCN7A SCN8A SCN9A SCNN1A SCNN1B SCNN1G SCTR SDC1 SELE SELL SELP SERPINA6 SERPINC1 SERPINE1 SF3B3 SHBG SHH SI SIGMAR1 SIK1 SIK2 SIK3 SIRT5 SLAMF7 SLC10A2 SLC12A1 SLC12A3 SLC18A2 SLC19A1 SLC22A11 SLC22A12 SLC22A6 SLC22A8 SLC29A1 SLC44A4 SLC46A1 SLC47A1 SLC5A1 SLC5A2 SLC5A4 SLC6A1 SLC6A2 SLC6A3 SLC6A4 SLC6A9 SLC9A3 SLCO2A1 SLK SMN2 SMO SNCA SOAT1 SOD1 SOST SPP1 SQLE SRC SRD5A1 SRD5A2 SRD5A3 SRMS SRPK1 SRPK2 SRPK3 SSTR1 SSTR2 SSTR3 SSTR4 SSTR5 STEAP1 STK10 STK11 STK16 STK17A STK24 STK25 STK26 STK3 STK33 STK35 STK4 STS SULT1A1 SV2A SYK TAAR1 TACR1 TACR2 TACR3 TACSTD2 TAOK3 TBK1 TBXA2R TBXAS1 TDP1 TEC TEK TERT TESK1 TFR2 TFRC TGFB1 TGFB2 TGFB3 TGFBR1 TH THPO THRA THRB TIE1 TK1 TLR3 TLR4 TLR7 TLR9 TMEM97 TNC TNF TNFRSF10A TNFRSF10B TNFRSF12A TNFRSF18 TNFRSF1A TNFRSF4 TNFRSF8 TNFRSF9 TNFSF11 TNFSF12 TNFSF13 TNFSF13B TNFSF14 TNFSF4 TNIK TNK1 TNK2 TNKS TNKS2 TNNC1 TNNC2 TNNI2 TNNI3 TNNI3K TNNT2 TNNT3 TOP1 TOP1MT TOP2A TOP2B TP53 TPBG TPH1 TPH2 TPO TRHR TRPA1 TRPM8 TRPV1 TRPV3 TRPV4 TSG101 TSHR TSLP TSPO TSSK1B TTK TTR TUBA1A TUBA1B TUBA1C TUBA3C TUBA3E TUBA4A TUBB TUBB1 TUBB2A TUBB2B TUBB3 TUBB4A TUBB4B TUBB6 TUBB8 TXK TXNRD1 TYK2 TYMP TYMS TYR TYRO3 TYRP1 UBA3 UGCG ULK1 ULK2 ULK3 UMPS UTS2R VDR VEGFA VEGFB VEGFC VIM VKORC1 VWF WEE1 WEE2 XDH XPO1 YES1

Column: Table1.XLSX-S3-Unnamed_2
Genes (1249): AAK1 ABAT ABCA1 ABCB1 ABCC1 ABCC8 ABCC9 ABHD12 ABHD16A ABHD6 ABL1 ABL2 ACE ACE2 ACHE ACVR1 ACVR2B ACVRL1 ADA ADAM17 ADH1A ADH1B ADH1C ADH4 ADH5 ADH6 ADH7 ADORA1 ADORA2A ADORA2B ADORA3 ADRA1A ADRA1B ADRA1D ADRA2A ADRA2C ADRB1 ADRB2 ADRB3 ADRM1 AFP AGTR1 AGTR2 AKR1B1 AKR1B10 AKR1C1 AKR1C3 AKT1 AKT2 AKT3 ALDH1A1 ALDH2 ALDH5A1 ALK ALOX12 ALOX15 ALOX5 ALOX5AP AMY2A ANGPT1 ANGPT2 ANGPTL3 ANO1 AOC1 AOC3 AOX1 APH1A APH1B APOB APP AR ARAF ATIC ATP1A1 ATP1A2 ATP1A3 ATP1A4 ATP1B1 ATP1B2 ATP1B3 ATP4A ATP4B ATR AURKA AURKB AURKC AVPR1A AVPR1B AVPR2 AXL BACE1 BCHE BCL2 BCL2A1 BCL2L1 BCL2L10 BCL2L2 BCL2L2-PABPN1 BCR BDKRB1 BDKRB2 BHMT BHMT2 BIRC2 BIRC3 BLK BLM BMP10 BMP2K BMPR1B BMPR2 BMX BRAF BRD2 BRD3 BRD4 BRDT BSG BTK C5 C5AR1 CA1 CA11 CA12 CA13 CA14 CA2 CA3 CA4 CA5A CA5B CA6 CA7 CA9 CACNA1A CACNA1B CACNA1C CACNA1D CACNA1F CACNA1G CACNA1H CACNA1I CACNA1S CACNA2D1 CACNA2D2 CALCA CALCB CALCR CALCRL CALM1 CAMK1D CAMK2A CAMK2D CAMK2G CAMKK2 CASP1 CASP8 CASP9 CASR CBR1 CCDC6 CCKAR CCKBR CCL11 CCL2 CCN2 CCND1 CCND2 CCND3 CCNE1 CCNT1 CCR1 CCR2 CCR4 CCR5 CCR9 CD14 CD19 CD2 CD200 CD22 CD248 CD27 CD274 CD276 CD28 CD33 CD37 CD38 CD3D CD3E CD3G CD4 CD40 CD40LG CD44 CD5 CD52 CD6 CD70 CD74 CD79B CD80 CD86 CDC7 CDH3 CDK1 CDK16 CDK17 CDK2 CDK4 CDK5 CDK6 CDK7 CDK8 CDK9 CEACAM5 CELA1 CETP CFD CFTR CHEK1 CHEK2 CHKA CHRM1 CHRM2 CHRM3 CHRM4 CHRM5 CHRNA1 CHRNA10 CHRNA2 CHRNA3 CHRNA4 CHRNA5 CHRNA6 CHRNA7 CHRNA9 CHRNB1 CHRNB2 CHRNB3 CHRNB4 CHRND CHRNE CHRNG CISD1 CLCN2 CLDN18 CLEC4C CLK1 CLK2 CLK4 CMA1 CNR1 CNR2 COL4A4 COMT CPS1 CPT1B CPT2 CR1 CRBN CRHR1 CRIPTO CSF1 CSF1R CSF2 CSF2RA CSF2RB CSF3R CSK CSNK1A1 CSNK1D CSNK1E CSNK2A1 CTLA4 CTSK CTSV CUL4A CXCL10 CXCL8 CXCR1 CXCR2 CXCR4 CYP11A1 CYP11B1 CYP11B2 CYP17A1 CYP19A1 CYP1A1 CYP1A2 CYP24A1 CYP26A1 CYP2A13 CYP2A6 CYP2C19 CYP2C9 CYP2D6 CYP2J2 CYP3A4 CYP3A43 CYP3A5 CYP3A7 CYP51A1 CYSLTR1 CYSLTR2 DAGLA DAGLB DAPK1 DAPK2 DAPK3 DCLK1 DCLK3 DDB1 DDC DDR1 DDR2 DGAT1 DHCR24 DHCR7 DHFR DHODH DIO1 DKK1 DLK1 DLL4 DMD DMPK DNMT1 DNMT3A DPEP1 DPP4 DPP9 DPYD DRD1 DRD2 DRD3 DRD4 DRD5 DYRK1A DYRK1B EBP EBPL EDNRA EDNRB EEF2 EGFL7 EGFR EGLN1 EGLN2 EGLN3 EIF2AK4 EIF4E ELN EML4 ENG EPAS1 EPCAM EPHA1 EPHA2 EPHA3 EPHA4 EPHA5 EPHA6 EPHA8 EPHB1 EPHB2 EPHB3 EPHB4 EPHB6 EPHX2 EPOR ERBB2 ERBB3 ERBB4 ESR1 ESR2 ESRRA ESRRB ESRRG F10 F12 F2 F2R F8 F9 FAAH FAP FCER2 FCGR1A FCGR3A FDFT1 FDPS FER FES FFAR1 FGB FGF1 FGF2 FGF23 FGFR1 FGFR2 FGFR3 FGFR4 FGR FKBP1A FKBP1B FKBP4 FKBP5 FLT1 FLT3 FLT4 FN1 FNTA FNTB FOLH1 FOLR1 FOLR2 FRK FSHR FXYD2 FYN FZD1 FZD2 FZD5 FZD7 FZD8 GAA GABBR1 GABBR2 GABRA1 GABRA2 GABRA3 GABRA4 GABRA5 GABRA6 GABRB1 GABRB2 GABRB3 GABRD GABRE GABRG1 GABRG2 GABRG3 GABRP GABRR1 GAK GART GBA1 GC GCGR GDF2 GFER GFRA1 GGCX GHR GHRHR GHSR GLA GLP1R GLP2R GLRA1 GLUL GMNN GNRHR GPA33 GPBAR1 GPD2 GPER1 GPNMB GPR17 GPR35 GPR39 GRIA1 GRIA2 GRIA3 GRIA4 GRIK1 GRIK2 GRIK3 GRIK4 GRIK5 GRIN1 GRIN2A GRIN2C GRIN2D GRIN3A GRIN3B GRK1 GRK4 GRK7 GRM2 GRM3 GRM5 GSK3A GSK3B GSR GSTP1 GUCY1A1 GUCY1A2 GUCY1B1 GUCY2C H1-0 HAMP HBA1 HBA2 HBB HBEGF HCAR2 HCK HCN4 HCRTR1 HCRTR2 HDAC1 HDAC10 HDAC11 HDAC2 HDAC3 HDAC4 HDAC5 HDAC6 HDAC7 HDAC8 HDAC9 HGF HIF1A HIPK1 HIPK2 HIPK3 HIPK4 HLA-DRB1 HMGB1 HMGCR HNF4A HPD HPSE HRH1 HRH2 HRH3 HRH4 HSD11B1 HSD11B2 HSD17B1 HSD17B10 HSD3B2 HSP90AA1 HSP90AB1 HSPA8 HTR1A HTR1B HTR1D HTR1F HTR2A HTR2B HTR2C HTR3A HTR3B HTR3C HTR3D HTR3E HTR4 HTR5A HTR6 HTR7 HTT IARS1 ICAM1 ICAM3 ICOS ICOSLG IDH1 IDH2 IDO1 IFNA1 IFNAR1 IFNAR2 IFNG IFNGR1 IFNGR2 IFNLR1 IGF1 IGF1R IGF2 IKBKB IKBKE IKZF1 IKZF3 IL10 IL10RB IL11RA IL12B IL13 IL13RA1 IL13RA2 IL15 IL17A IL17RA IL18 IL1A IL1B IL1R1 IL20 IL22 IL23A IL2RA IL2RB IL3RA IL4 IL4R IL5 IL5RA IL6 IL6R IL6ST IL9 IMPA1 IMPDH1 IMPDH2 INHBA INSR INSRR IRAK1 IRAK3 IRAK4 ITGA2 ITGA2B ITGA4 ITGA5 ITGAL ITGAM ITGAV ITGB1 ITGB2 ITGB3 ITGB5 ITGB6 ITGB7 ITK JAK1 JAK2 JAK3 KCNH2 KCNJ11 KCNJ2 KCNJ8 KCNK10 KCNK18 KCNK2 KCNK3 KCNK9 KCNMA1 KCNN4 KCNQ1 KCNQ2 KCNQ3 KCNQ4 KCNQ5 KDR KEAP1 KIF11 KIF5B KIR2DL1 KIR2DL3 KIT KLK3 KLKB1 KMT2A L3MBTL1 LCK LEPR LHCGR LIMK2 LINGO1 LIPF LMNA LOXL2 LOXL3 LOXL4 LRRK2 LTA LTA4H LTB LTB4R LTBR LTK LY96 LYN MADCAM1 MAG MALT1 MAOA MAOB MAP2K1 MAP2K2 MAP2K5 MAP3K1 MAP3K10 MAP3K11 MAP3K12 MAP3K13 MAP3K19 MAP3K2 MAP3K20 MAP3K3 MAP3K4 MAP3K5 MAP3K7 MAP3K9 MAP4K1 MAP4K2 MAP4K3 MAP4K4 MAP4K5 MAPK1 MAPK10 MAPK11 MAPK12 MAPK13 MAPK14 MAPK15 MAPK3 MAPK8 MAPK9 MAPKAPK2 MAPKAPK5 MAPT MARK2 MARK3 MAS1 MC1R MC2R MC3R MC4R MC5R MCAM MCL1 MDM2 MELK MERTK MET MFGE8 MGAM MGAM2 MINK1 MLNR MME MMP1 MMP12 MMP13 MMP2 MMP3 MMP7 MMP8 MMP9 MPL MPO MS4A1 MSLN MST1R MSTN MTNR1A MTNR1B MTOR MTTP MUC1 MUC16 MUC5AC MYH6 MYH7 MYH7B MYL2 MYL3 MYL4 MYL7 MYLK MYLK2 MYLK3 MYLK4 MYT1 NAE1 NAMPT NCAM1 NCOA4 NCOR1 NCOR2 NCSTN NECTIN4 NFE2L2 NFKB1 NFKB2 NGF NISCH NOD2 NOTCH1 NOTCH2 NOTCH3 NPC1 NPC1L1 NPM1 NPR1 NPSR1 NPY4R NPY5R NQO1 NQO2 NR1H2 NR1H3 NR1H4 NR1I2 NR1I3 NR3C1 NR3C2 NR4A2 NRP1 NTRK1 NTRK2 NTRK3 NTSR1 NUAK1 NUAK2 ODC1 OPRD1 OPRK1 OPRL1 OPRM1 OXTR P2RX3 P2RX7 P2RY12 P2RY2 P4HTM PAH PAK2 PAK3 PAK4 PARP1 PARP12 PARP2 PARP3 PCSK9 PDCD1 PDCD1LG2 PDCD4 PDE10A PDE11A PDE3A PDE3B PDE4A PDE4B PDE4C PDE4D PDE5A PDE6A PDE6B PDE6C PDE6D PDE6G PDE6H PDE7A PDE7B PDE8A PDE8B PDGFB PDGFRA PDGFRB PDK1 PDK2 PDK3 PDK4 PDPK1 PGF PGR PHKG1 PHKG2 PIK3CA PIK3CB PIK3CD PIK3CG PIK3R1 PIK3R2 PIK3R3 PIK3R5 PIM1 PIM2 PIM3 PIP5K1A PKM PKMYT1 PKN1 PKN2 PLA2G10 PLA2G2A PLA2G5 PLA2G7 PLAT PLG PLK1 PLK4 PMEL PMP22 PNLIP PNP PPARA PPARD PPARG PPAT PPIA PPIB PPID PPP3CA PRCP PRKAA1 PRKAA2 PRKACA PRKACB PRKACG PRKCA PRKCB PRKCD PRKCE PRKCG PRKCH PRKCI PRKCQ PRKCZ PRKD1 PRKD3 PRKDC PRKG1 PRKG2 PRP4K PRPF4 PSCA PSEN1 PSEN2 PSENEN PSMA1 PSMA2 PSMA3 PSMA4 PSMA5 PSMA6 PSMA7 PSMA8 PSMB1 PSMB10 PSMB11 PSMB2 PSMB4 PSMB5 PSMB6 PSMB7 PSMB8 PSMB9 PSMC1 PSMC2 PSMC3 PSMC4 PSMC5 PSMC6 PSMD1 PSMD11 PSMD12 PSMD13 PSMD14 PSMD2 PSMD3 PSMD4 PSMD6 PSMD7 PSMD8 PTAFR PTGDR PTGDR2 PTGDS PTGER1 PTGER2 PTGER3 PTGER4 PTGFR PTGIR PTGS1 PTGS2 PTH1R PTHLH PTK2 PTK2B PTK6 PTPRC RAB9A RAF1 RAMP1 RARA RARB RARG RBX1 RCOR3 RECQL RELA REN RET RHD RIOK1 RIOK2 RIOK3 RIPK2 ROCK1 ROCK2 RORB RORC ROS1 RPE65 RPS6KA1 RPS6KA2 RPS6KA3 RPS6KA4 RPS6KA5 RPS6KB1 RPS6KB2 RRM1 RRM2 RRM2B RTN4 RXFP1 RXFP2 RXRA RXRB RXRG RYR1 RYR3 S1PR1 S1PR2 S1PR3 S1PR4 S1PR5 SCN10A SCN11A SCN1A SCN2A SCN3A SCN4A SCN5A SCN7A SCN8A SCN9A SCNN1A SCNN1B SCNN1G SCTR SDC1 SELE SELL SELP SEM1 SERPINA6 SERPINC1 SERPINE1 SF3B3 SHBG SHH SI SIGMAR1 SIK1 SIK2 SIK3 SIRT5 SLAMF7 SLC10A2 SLC12A1 SLC12A3 SLC18A2 SLC19A1 SLC22A11 SLC22A12 SLC22A6 SLC22A8 SLC29A1 SLC44A4 SLC46A1 SLC47A1 SLC5A1 SLC5A2 SLC5A4 SLC6A1 SLC6A2 SLC6A3 SLC6A4 SLC6A9 SLC9A3 SLCO2A1 SLK SMN2 SMO SNCA SOAT1 SOD1 SOST SPP1 SQLE SRC SRD5A1 SRD5A3 SRMS SRPK1 SRPK2 SRPK3 SSTR1 SSTR2 SSTR4 SSTR5 STEAP1 STK10 STK11 STK16 STK17A STK24 STK25 STK26 STK3 STK33 STK35 STK4 STS SULT1A1 SV2A SYK TAAR1 TACR1 TACR2 TACR3 TACSTD2 TAOK3 TBK1 TBXA2R TBXAS1 TDP1 TEC TEK TERT TESK1 TFR2 TFRC TGFB1 TGFB2 TGFB3 TGFBR1 TH THPO THRA THRB TIE1 TK1 TLR3 TLR4 TLR7 TLR9 TMEM97 TNC TNF TNFRSF10A TNFRSF10B TNFRSF12A TNFRSF18 TNFRSF1A TNFRSF4 TNFRSF8 TNFRSF9 TNFSF11 TNFSF12 TNFSF13 TNFSF13B TNFSF14 TNFSF4 TNIK TNK1 TNK2 TNKS TNKS2 TNNC1 TNNC2 TNNI2 TNNI3 TNNI3K TNNT2 TNNT3 TOP1 TOP1MT TOP2A TOP2B TP53 TPBG TPH1 TPH2 TPO TRHR TRPA1 TRPM8 TRPV1 TRPV3 TRPV4 TSG101 TSHR TSLP TSPO TSSK1B TTK TTR TUBA1A TUBA1B TUBA1C TUBA3C TUBA3E TUBA4A TUBB TUBB1 TUBB2A TUBB2B TUBB3 TUBB4A TUBB4B TUBB6 TUBB8 TXK TXNRD1 TYK2 TYMP TYMS TYR TYRO3 TYRP1 UBA3 UGCG ULK1 ULK2 ULK3 UMPS UTS2R VDR VEGFA VEGFB VEGFC VIM VKORC1 VWF WEE1 WEE2 XDH XPO1 YES1

Column: Table1.XLSX-S5-Supplementary_Table_5_SMR_and_HEIDI_test_results_of_the_association_between_expression_of_druggable_genes_and_LSCC_in_the_discovery_stage
Genes (22): AGER APOM C2 C4A C4B CCNA2 CCR1 CHEK1 COPA CYP21A2 GABBR1 H4C8 HLA-B HLA-DRA HSPA1B LPAR2 NCSTN NEU1 PKD2L1 PSMA4 TNF TUBB

Column: Table1.XLSX-S5-Unnamed_2
Genes (23): AGER APOM C2 C4A C4B CCNA2 CCR1 CHEK1 COPA CYP21A2 GABBR1 H4C5 H4C8 HLA-B HLA-DRA HSPA1B LPAR2 NCSTN NEU1 PKD2L1 PSMA4 TNF TUBB

Column: Table1.XLSX-S6-Unnamed_2; Table1.XLSX-S7-Supplementary_Table_7_Colocalization_results_across_different_priors_and_windows; Table1.XLSX-S9-Supplementary_Table_9_Druggability_of_proteins_potentially_causally_associated_with_lung_squamous_cell_carcinoma
Genes (10): APOM C2 C4A CCNA2 CCR1 COPA CYP21A2 LPAR2 NCSTN PKD2L1
